Source: Rummagene, which extracts columns of genes from supplementary tables. Genes are given as human symbols even where the study used another organism, and not in the table's order.

Genes (6): GPANK1, BAG6, MSH5, PRB3, C6orf47, CLIC1
Column: gels-10-00376.nxml-Table_1-Sample

Paper: PMC11203298
